Paper: PMC12380749
Source: Rummagene, which extracts columns of genes from supplementary tables. Genes are given as human symbols even where the study used another organism, and not in the table's order.

Column: sj-docx-2-dst-10.1177_19322968251355967.docx-2-; sj-docx-2-dst-10.1177_19322968251355967.docx-3-; sj-docx-2-dst-10.1177_19322968251355967.docx-2-; sj-docx-2-dst-10.1177_19322968251355967.docx-3-
Genes (19): RPS24, HTR1E, RPS28, RPS19, RPS29, RPS21, RPS23, RPS27, RPS15, RPS16, RPS25, RPS20, RPS26, RPS5, RPS18, RPS13, FAU, PSMD1, RPS17
